Paper: PMC8975744
Gene lists read by software from the paper's tables and supplementary files (Rummagene). Names were converted to human gene symbols, whatever the organism studied; row order is not kept.

Column: 41397_2022_268_MOESM2_ESM.xlsx-Drug-gene_pairs-Gene
Caption: reducers of study interest (main medication). This criterion was met by 13 markers (Supplement **2**)  Supplement 2
Genes (8): ABCB1 CYP1A2 CYP2C19 CYP2C9 CYP3A4 CYP3A5 SLCO1B1 VKORC1

Column: 41397_2022_Article_268.nxml--Collective
Caption: observed in the cholesterol reducer collective for a pairwise analysis of selected combinations of CYP**3**  Proportion of participants with relevant prescriptions (main medication) and extreme phenotypes of the evaluated cytochromes, catalytic subunit, and transporters in the cardiovascular drug collectivesPFVKORC1CYP2C9CYP2C19ABCB1PMSLCO1B1CYP3A5CYP3A4
Genes (6): ABCB1 CYP2C19 CYP3A4 CYP3A5 SLCO1B1 VKORC1

Column: 41397_2022_Article_268.nxml--Extreme_phenotype_predicted
Genes (8): ABCB1 CYP2C19 CYP2C9 CYP3A4 CYP3A5 PRB1 SLCO1B1 VKORC1
